Paper: PMC4277121
Gene lists read by software from the paper's tables and supplementary files (Rummagene). Names were converted to human gene symbols, whatever the organism studied; row order is not kept.

Column: dddt-9-103.pdf-5-Hsa21_gene
Genes (16): NRIP1 S100B PRMT2 SLC19A1 SYNJ2 SNX9 TIAM2 DNMT3L PDE10A PDE9A TFF3 SUMO3 TRPM2 CBS CSTB FTCD
